Paper: PMC13675964
Source: Rummagene, which extracts columns of genes from supplementary tables. Genes are given as human symbols even where the study used another organism, and not in the table's order.

Column: v1.xml-Table_1-Gene
Genes (11): ATG14, CALCOCO2, JAK3, NBR1, STAT3, STAT5A, STAT5B, UBC, WDR45, WIPI1, ZFYVE1
